Paper: PMC5061544
Gene lists read by software from the paper's tables and supplementary files (Rummagene). Names were converted to human gene symbols, whatever the organism studied; row order is not kept.

Column: elife-19281-supp1.docx-1-Guy1m_line
Caption: and females were total counts from screens performed on all lines of each construct (**Supplementary files 1**)  Number of male and female transgenics (DsRed positive) in the nGuy1 and Guy1m lines.DOI: http://dx.doi.org/10.7554/eLife.19281.012
Genes (5): BAG6, C6orf47, CLIC1, GPANK1, MSH5
